Paper: PMC8645636
Gene lists read by software from the paper's tables and supplementary files (Rummagene). Names were converted to human gene symbols, whatever the organism studied; row order is not kept.

Column: DataSheet_2.xlsx-STable3-Supplementary_Table_3_Betweenness_calculation_for_the_proteins_presenting_more_than_250_interactions
Caption: Click here for additional data file
Genes (338): DCN, GPR65, MASP2, SLC19A3, CAP2, DNALI1, SPP1, CENPF, LAMA2, CLEC4M, CYP2A6, CYP4F2, BCKDHB, GCH1, FETUB, PRELP, C1orf162, CNGA1, GCKR, DMGDH, ITGA9, AKR1B10, CYP4V2, RRM2, PRSS8, THRSP, MT1G, IGFBP1, ACSM5, NRG1, GLYAT, LTBP4, ADH1B, UGT2B10, CFP, CCNB2, FYN, CYP4A11, SERPINF2, ABAT, SQLE, GBA3, ALDH1B1, CPED1, FEZ1, TSPAN7, FAM13A, SPATA18, EDNRB, ALDH2, RCL1, ACAA1, LCN2, PLG, MT1M, RBP1, CYP39A1, UNC93A, AGXT, GSTA2, ERRFI1, SLC39A5, CCL19, LIFR, C1R, APOF, STAB2, LY6E, CRHBP, HAO1, FAM149A, CD5L, APOA5, SLC27A2, FBP1, DUSP1, ASPA, CLTRN, SPP2, SKAP1, GLS2, TOP2A, P2RY13, ACADSB, PLGLB1, LILRB5, FTCD, HSD17B2, LEPR, CYP2J2, CYP3A43, ABCA8, SLCO1B3, MASP1, PDK4, CRISPLD2, KCNJ16, IGF1, PGLYRP2, IGFALS, MARCO, BHMT, LECT2, DBH, ESR1, SLC27A5, NAT2, PPARGC1A, LIPC, SPINK1, CXCL12, NEK2, LYVE1, IFITM1, HABP2, FCN2, HAL, DPT, F9, ALDH6A1, PIPOX, KIF20A, FBLN5, ECM1, CYP1A2, CFTR, GREM2, SLC38A4, IL1RAP, AURKA, MS4A6A, HSD11B1, CDHR2, DNASE1L3, SLC22A1, C8B, F11, PTH1R, GSTZ1, NR1I3, SLCO1B1, NUSAP1, RETREG1, SHMT1, FCN3, ENO3, ADAMTSL2, GHR, PON3, AGL, PLAC8, GSTA1, EGR1, CYP2E1, ACSM3, SARDH, FOSB, HMGCL, ACADS, GNMT, CHST4, DPYS, HAMP, IL33, CA2, RBMS3, FGA, CYP2A7, SULT2A1, GABARAPL1, COLEC10, CD163, CYP3A4, ASPM, CYP26A1, GLYATL1, SVEP1, EPB41L4B, GZMK, FXYD1, EPHX2, NQO1, SLC22A7, SLC10A1, GCGR, RDH16, MAT1A, ETFDH, SLC4A4, C1QTNF1, ALDOB, MAN1C1, CLRN3, FMO3, GYS2, LPA, MBL2, TDO2, BGN, IL7R, EPHA3, C1RL, KLKB1, AKR1D1, ZG16, CYP2C8, XDH, CXCL14, PBX1, ADH1A, AGXT2, MT1F, HMMR, PEMT, UGP2, FOS, CDA, CLEC1B, A2M, GSPT2, PRC1, ANK3, MT2A, CDKN3, ARG1, OTC, CTH, OLFML3, FXYD2, ID1, CPS1, ADH4, TACSTD2, VIPR1, FGB, ADH1C, TXNRD1, VNN1, NNMT, SH3YL1, SULF2, IDO2, PBLD, PROM1, COLEC11, CDH1, FMO2, ASS1, C7, ADH6, AKR7A3, GGT5, KBTBD11, SHBG, CDC20, ZGPAT, CDH19, PON1, CYP8B1, TRIM22, TCIM, GPC3, HGFAC, HGF, SDS, HAO2, PDGFRA, AADAT, HPX, CYP2C18, LCAT, CAMK2B, CLEC4G, CIDEB, CD1D, ROBO1, SERPINA4, SRPX, RGN, C9, MMUT, PTGS2, PTGIS, S100P, MMRN1, MT1E, GAS1, GPD1, C6, RSPO3, SLC7A2, CYP2C9, BBOX1, TAT, STEAP3, CYP2C19, AMDHD1, ADRA1A, ACSL1, NDRG2, OGDHL, PROZ, MT1H, AXL, PAMR1, ANGPTL6, PCK1, NPC1L1, MYO10, AZGP1, ANGPTL3, HRG, CLDN10, PHGDH, CCR2, HPGD, CD69, FGFR2, CCNA2, AFM, CCL21, MT1X, TMEM45A, C8A, CXCL2, IGFBP3, CPEB3, CETP, AGTR1, SRD5A2, CYP2B6, SLC2A2, CCBE1, INMT, ALDH8A1, RND3, MFAP4, KMO
